Paper: PMC12702414
Gene lists read by software from the paper's tables and supplementary files (Rummagene). Names were converted to human gene symbols, whatever the organism studied; row order is not kept.

Column: mmc1.xlsx-Mitochondrial_Proteins-Unnamed_0
Genes (276): AASS, ABCB10, ABCB8, ABHD10, ABHD11, ACAA2, ACAD11, ACAD8, ACAD9, ACADS, ACADSB, ACADVL, ACAT1, ACO1, ACO2, ACOT11, ACOT9, ACSL1, ACSS1, AIFM1, AK2, AK3, ALDH18A1, ALDH2, ALDH4A1, ALDH5A1, AMACR, AMT, APOO, APOOL, ARMCX3, ATAD1, ATP5F1A, ATP5F1B, ATP5F1D, ATP5F1E, ATP5IF1, ATP5PB, ATP5PD, ATP5PF, ATP6V1A, AUH, BCKDHA, BCKDHB, BCS1L, BDH1, CAT, CBR4, CHCHD3, CHCHD7, CISD1, CKMT2, COA7, COQ10A, COQ10B, COQ3, COQ6, COQ8A, COQ9, COX4I1, COX5A, COX5B, COX6A2, COX6B1, COX7A1, COXFA4, CPT1B, CPT2, CRAT, CRYZ, CS, CYB5R3, CYC1, CYCS, D2HGDH, DBI, DECR1, DHRS1, DHTKD1, DIABLO, DLD, DLST, DNAJA3, DNAJC11, DNM1L, ECH1, ECHDC3, ECHS1, ECI1, ECI2, ENDOG, ETFB, ETFDH, ETHE1, FAHD2A, FAM162A, FASTKD4, FECH, FH, FIS1, FUNDC2, GARS1, GATD3, GCDH, GLOD4, GOT2, GPD2, GRPEL1, HADH, HADHA, HADHB, HAGH, HDHD5, HIBCH, HINT1, HOGA1, HSD17B10, HSD17B4, HSD17B8, HSPA9, HTRA2, IARS2, IBA57, IDH2, IDH3A, IDH3B, IDH3G, IMMT, IVD, KARS1, KGD4, KYAT3, LAP3, LYPLA1, MAOA, MCAT, MCCC1, MCCC2, MCEE, MCU, MDH2, ME2, MECR, MFN1, MGST3, MICOS13, MMAB, MPC2, MPST, MRPL10, MRPL12, MRPL15, MRPL2, MRPL27, MRPL39, MRPS18A, MRPS22, MRPS7, MT-ATP6, MT-ATP8, MT-CO1, MT-CO2, MT-CO3, MT-ND2, MT-ND5, MTARC2, MTCH2, MTFR1L, MTIF2, MTX2, NADK2, NAXE, NDUFA10, NDUFA11, NDUFA12, NDUFA2, NDUFA3, NDUFA6, NDUFA7, NDUFA8, NDUFA9, NDUFAB1, NDUFAF3, NDUFAF5, NDUFAF7, NDUFB10, NDUFB11, NDUFB3, NDUFB4, NDUFB5, NDUFB6, NDUFB7, NDUFB8, NDUFB9, NDUFC2, NDUFS1, NDUFS3, NDUFS4, NDUFS5, NDUFS7, NDUFS8, NDUFV1, NFS1, NIPSNAP2, NNT, NUDT13, NUDT2, OCIAD1, OGDH, OXA1L, OXCT1, OXSM, PARK7, PCCA, PCCB, PDE2A, PDHA1, PDHX, PDK1, PDP1, PDPR, PHB1, PHB2, PITRM1, PMPCA, PMPCB, PNPT1, PPIF, PRDX2, PRDX5, PRDX6, PTGR3, QDPR, ROMO1, RTN4IP1, SAMM50, SCP2, SDHB, SDHC, SDHD, SERHL2, SHMT2, SIRT5, SLC25A1, SLC25A11, SLC25A12, SLC25A20, SLC25A3, SLC25A4, SLIRP, SOD1, SPR, SPRYD4, STOM, SUCLA2, SUCLG1, SUCLG2, TARS2, TIMM21, TIMM8A, TIMM9, TMEM143, TOMM40, TOMM40L, TOMM70, TRAP1, TSFM, TST, TTC19, TUFM, TXNRD2, UQCR10, UQCRB, UQCRC1, UQCRQ, VDAC2

Column: mmc2.xlsx-Remote_vs_Sham_mito_Proteins-Genes
Genes (274): AASS, ABCB10, ABCB8, ABHD10, ABHD11, ACAA2, ACAD11, ACAD8, ACAD9, ACADS, ACADSB, ACADVL, ACAT1, ACO2, ACOT11, ACOT9, ACSL1, ACSS1, AIFM1, AK2, AK3, ALDH18A1, ALDH2, ALDH4A1, ALDH5A1, AMACR, AMT, APOO, APOOL, ARMCX3, ATAD1, ATP5F1A, ATP5F1B, ATP5F1D, ATP5F1E, ATP5IF1, ATP5PB, ATP5PD, ATP5PF, AUH, BCKDHA, BCKDHB, BCS1L, BDH1, CAT, CBR4, CHCHD3, CHCHD7, CISD1, CKMT2, COA7, COQ10A, COQ10B, COQ3, COQ6, COQ8A, COQ9, COX4I1, COX5A, COX5B, COX6A2, COX6B1, COX7A1, COXFA4, CPT1B, CPT2, CRAT, CRYZ, CS, CYB5R3, CYC1, CYCS, D2HGDH, DBI, DECR1, DHRS1, DHTKD1, DIABLO, DLD, DLST, DNAJA3, DNAJC11, DNM1L, ECH1, ECHDC3, ECHS1, ECI1, ECI2, ENDOG, ETFB, ETFDH, ETHE1, FAHD2A, FAM162A, FASTKD4, FECH, FH, FIS1, FUNDC2, GARS1, GATD3, GCDH, GLOD4, GOT2, GPD2, GRPEL1, HADH, HADHA, HADHB, HAGH, HDHD5, HIBCH, HINT1, HOGA1, HSD17B10, HSD17B4, HSD17B8, HSPA9, HTRA2, IARS2, IBA57, IDH2, IDH3A, IDH3B, IDH3G, IMMT, IVD, KARS1, KGD4, KYAT3, LAP3, LYPLA1, MAOA, MCAT, MCCC1, MCCC2, MCEE, MCU, MDH2, ME2, MECR, MFN1, MGST3, MICOS13, MMAB, MPC2, MPST, MRPL10, MRPL12, MRPL15, MRPL2, MRPL27, MRPL39, MRPS18A, MRPS22, MRPS7, MT-ATP6, MT-ATP8, MT-CO1, MT-CO2, MT-CO3, MT-ND2, MT-ND5, MTARC2, MTCH2, MTFR1L, MTIF2, MTX2, NADK2, NAXE, NDUFA10, NDUFA11, NDUFA12, NDUFA2, NDUFA3, NDUFA6, NDUFA7, NDUFA8, NDUFA9, NDUFAB1, NDUFAF3, NDUFAF5, NDUFAF7, NDUFB10, NDUFB11, NDUFB3, NDUFB4, NDUFB5, NDUFB6, NDUFB7, NDUFB8, NDUFB9, NDUFC2, NDUFS1, NDUFS3, NDUFS4, NDUFS5, NDUFS7, NDUFS8, NDUFV1, NFS1, NIPSNAP2, NNT, NUDT13, NUDT2, OCIAD1, OGDH, OXA1L, OXCT1, OXSM, PARK7, PCCA, PCCB, PDE2A, PDHA1, PDHX, PDK1, PDP1, PDPR, PHB1, PHB2, PITRM1, PMPCA, PMPCB, PNPT1, PPIF, PRDX2, PRDX5, PRDX6, PTGR3, QDPR, ROMO1, RTN4IP1, SAMM50, SCP2, SDHB, SDHC, SDHD, SERHL2, SHMT2, SIRT5, SLC25A1, SLC25A11, SLC25A12, SLC25A20, SLC25A3, SLC25A4, SLIRP, SOD1, SPR, SPRYD4, STOM, SUCLA2, SUCLG1, SUCLG2, TARS2, TIMM21, TIMM8A, TIMM9, TMEM143, TOMM40, TOMM40L, TOMM70, TRAP1, TSFM, TST, TTC19, TUFM, TXNRD2, UQCR10, UQCRB, UQCRC1, UQCRQ, VDAC2

Column: mmc3.xlsx-ECM_Proteins-Unnamed_0
Genes (23): A2M, CAPN1, COL1A1, COL1A2, COL3A1, COL6A2, COL6A6, CTSB, EFEMP1, FGA, FGB, FGG, FN1, HSPG2, ITGA7, ITGB1, LAMB2, P4HB, PECAM1, PLG, PPIB, SERPINH1, VTN

Column: mmc3.xlsx-ECM_mRNAs-Unnamed_0
Genes (85): ACTN1, ADAM17, ADAM9, ADAMTS2, ASPN, BGN, BMP1, BMP7, BSG, CAPNS1, CASP3, CD151, CD44, CD47, CEACAM8, COL16A1, COL1A1, COL1A2, COL21A1, COL3A1, COL4A1, COL5A2, COL5A3, COL6A1, COL6A3, COL7A1, COL8A2, CRTAP, CTSB, CTSD, CTSK, CTSS, DAG1, DCN, EFEMP1, EFEMP2, ELN, F11R, FBLN1, FBN1, FGF2, FMOD, FN1, ICAM1, ICAM3, ITGA2, ITGA5, ITGAV, ITGB1, ITGB2, ITGB6, JAM3, LAMA2, LAMC1, LOX, LOXL1, LTBP1, LTBP4, LUM, MFAP1, MFAP2, MFAP5, MMP1, MMP12, MMP14, MMP19, MMP2, NTN4, P4HB, PCOLCE, PCOLCE2, PECAM1, PLOD1, PLOD2, PPIB, SDC1, SDC2, SERPINE1, SERPINH1, SPARC, TGFB2, THBS1, TIMP1, TNC, VCAN

Column: mmc4.xlsx-Sheet0-Upstream_Regulator
Genes (27): CEBPB, EGF, ESRRG, FAAH, FGFR1, GH1, HNF4A, IL13, IL6, IRF2, LARP1, LEP, LIF, MAP4K4, MLXIPL, MYC, MYOD1, NSUN6, OSM, PPARGC1A, PRDM1, SAV1, STAT3, TFAP2A, TGFB1, ZBTB7B, ZEB1

Column: mmc5.xlsx-Plasma_Proteins-Genes
Genes (170): A1BG, A2M, ACADVL, ACO2, ACSL1, ACTN2, ACTN3, AIFM1, AK2, AK3, ALB, ALDH1A1, ALDOA, AMBP, ANKRD52, ANXA2, ANXA6, APOA1, APOA2, APOA4, APOB, APOC3, APOD, APOH, ATP5F1A, ATP5F1B, ATP5F1D, ATP5PB, ATP5PD, AZGP1, C1QC, C1S, C2, C5, C6, C7, C8A, C8B, C9, CASQ2, CD44, CDH13, CFL2, CFP, CKM, CKMT2, CLEC3B, COL4A1, COL6A2, COL6A3, COX5A, COX6B1, COXFA4, CP, CRP, CRYAB, CST3, DBI, DES, DLD, ECM1, EHD2, ENO3, F12, F13B, F2, F5, FAAP100, FABP3, FAM161B, FBLN1, FETUB, FGA, FGB, FGG, FH, GAPDH, GOT1, GOT2, GPI, GSN, HABP2, HADH, HADHA, HADHB, HBB, HNRNPA2B1, HPX, HRG, HSD17B10, HSP90AA1, HSPA1A, HSPA8, HSPB1, ICOSLG, IDH2, IDH3A, IGFALS, ITIH1, ITIH2, ITIH3, ITIH4, JCHAIN, KNG1, LAMA2, LAP3, LCAT, LRG1, MASP2, MB, MBL2, MDH2, MGST3, MT-ND4, MT-ND5, MYBPC3, MYL2, MYL3, MYO1C, MYOM1, MYOM2, MYOZ2, NDUFA10, NDUFA9, NDUFB10, NDUFS2, NDUFS3, NIPSNAP2, OGDH, OXCT1, PFKM, PGLYRP1, PGLYRP2, PHB2, PKM, PLG, PON1, PRDX3, PSMD1, PSME1, PYGB, PYGM, RAB10, RBP4, S100A11, SERPIND1, SERPINF1, SERPINF2, SLC25A11, SLC25A3, SLC25A4, SRL, SUCLG1, SUCLG2, TF, THBS1, TNNC1, TNNI3, TNNT2, TPI1, UQCR10, UQCRB, UQCRC1, UQCRC2, UQCRQ, VGLL3, VIM, VTN, VWF, WDR33
